Gene lists read by software from the paper's tables and supplementary files (Rummagene). Names were converted to human gene symbols, whatever the organism studied; row order is not kept.

Genes (48): ABCA1, ACOXL, AFAP1, ANGPT1, ANKH, ARHGEF12, BICC1, BNIP1, CADM2, CAV2, CDKN1A, CHAT, CHEK2, COL11A1, DGKD, DGKG, DPM2, EPDR1, EXOC2, FAM120B, FBXO32, FERMT2, FMNL2, GAS7, GLIS3, GMDS, IKZF2, LMO4, LMX1B, MADD, MEIS1, PDE7B, PKHD1, PLCE1, PLEKHA7, PNPT1, PRKAG2, RARB, SIX1, TCF12, THSD7A, TMCO1, TMEM181, TMTC2, TSC22D2, TXNRD2, VPS13C, ZNF280D
Column: mmc1.docx-0-Nearby_gene

Genes (28): ABO, ANK2, CASZ1, CDK6, EDNRA, FGA, FOXF2, FURIN, HDAC9, ILF3, LRCH1, MMP12, NKX2-5, PDE3A, PITX2, PMF1, PRPF8, RGS7, SH2B3, SH3PXD2A, SLC22A7, SMARCA4, TBX3, TM4SF4, TSPAN2, WNT2B, ZCCHC14, ZFHX3
Column: mmc1.docx-2-Nearby_gene

Genes (15): ANKH, CDH11, CTTNBP2, DGKG, ETS1, EXOC2, FANCA, FBXO32, KBTBD8, LMX1B, ME3, PDE7B, PKHD1, RSPO1, VPS13C
Column: mmc1.docx-3-Nearby_gene

Paper: PMC11253272
